Gene lists read by software from the paper's tables and supplementary files (Rummagene). Names were converted to human gene symbols, whatever the organism studied; row order is not kept.

Genes (8): CYP1A2, CYP2A6, CYP2B6, CYP2C19, CYP2C8, CYP2C9, CYP2D6, CYP2E1
Column: pone.0108386.s001.docx-0-Isozyme; pone.0108386.s001.docx-1-Isozyme; pone.0108386.s001.docx-2-Isozyme
Caption: stock solutions were prepared in ACN∶DMSO mixture (80∶20) as given in Table S1 in **File S1**  Table S1, Substrate and inhibitor stock solutions. Table S2, Contents in MBS (microsome-buffer-substrate) mixture. Table S3, Experimental conditions. Table S4, Mass parameters. Table S5, Inhibition of CYP activity by gingerols and positive control inhibitors in human liver microsomes. Table S6, Structures of substrates, metabolites, inhibitors and internal standards.(DOCX)  Click here for additional data file

Genes (9): CYP1A2, CYP2A6, CYP2B6, CYP2C19, CYP2C8, CYP2C9, CYP2D6, CYP2E1, CYP3A4
Column: pone.0108386.s001.docx-5-Isozyme

Paper: PMC4177392
